Paper: PMC4451420
Source: Rummagene, which extracts columns of genes from supplementary tables. Genes are given as human symbols even where the study used another organism, and not in the table's order.

Column: DataSheet1.DOCX-0-Taurine_vs_Indicine_comparison_3
Caption: Click here for additional data file
Genes (57): AP1B1 AP1G2 ARL14 ARL4D BLZF1 CATSPER3 CCDC181 CCL14 CCL16 CSAD DELE1 F2R FAM124B FEZF2 FNDC8 IFNAR2 IL10RB IL9 ITGB7 JAM2 JPH4 KRT222 LCTL LIG3 LIPH LYPD1 MRC2 MTFR1 NEUROD4 NLE1 PCDH1 PCDH12 PITX1 POPDC1 POPDC3 PUS1 RAD51D RAD52 RPL4 RRAGA SENP2 SFT2D3 SMARCE1 SNAPC5 SNX10 SP8 TESPA1 TFG THTPA TMEM41A TRAF5 ULK1 UNC45B ZNF677 ZNF740 ZNF830 ZWILCH
